Paper: PMC12815272
Gene lists read by software from the paper's tables and supplementary files (Rummagene). Names were converted to human gene symbols, whatever the organism studied; row order is not kept.

Column: tugui_et_al_2025_ww_metaproteomics_si_excel_doc_ycaf243.xlsx-Human_Protein_Atlas-Gene
Genes (134): A2ML1, ACP3, ACTN2, ALB, ALPI, AMBP, AMY1C, AMY2A, AMY2B, ANPEP, ANXA1, APOD, ARG1, AZGP1, AZU1, CA1, CA4, CALML5, CASP14, CDH17, CDHR2, CDSN, CEACAM1, CEACAM5, CEACAM6, CEACAM7, CEL, CELA2A, CELA3A, CELA3B, CLCA1, CLCA4, CLPS, CPA1, CPA2, CST4, CSTA, CTRB2, CTRC, CUZD1, DCD, DEFA1B, DMBT1, DNASE1, DPP4, DSC1, DSG1, DSP, EGF, ENPP7, F2, FABP5, FCGBP, FLG, FLG2, GAPDHS, GP2, HP, HPX, HRNR, ITLN1, ITLN2, KLK1, KPRP, KRT1, KRT10, KRT13, KRT14, KRT16, KRT17, KRT2, KRT5, KRT6B, KRT76, KRT78, KRT9, LALBA, LCN1, LCN2, LGALS4, LRG1, LTF, LYZ, MEP1A, MEP1B, MPO, MUC13, MUC2, MUC5AC, MUC6, NPC2, OLFM4, ORM1, PIP, PKP1, PLA2G1B, PLA2G2A, PNLIP, PRSS1, PRSS2, PRSS3, REG1A, RETN, RNASE2, S100A14, S100A7, S100A8, S100A9, SERPINA1, SERPINA3, SERPINA5, SERPINB12, SERPINB3, SERPINB4, SERPINC1, SERPING1, SI, SLC26A3, SLURP1, SMR3B, SPRR2D, TF, TFF2, TGM3, TMPRSS15, TNNC1, TTR, TUBA3E, UMOD, VNN1, WFDC2, XPNPEP2, ZG16, ZG16B
